Paper: PMC7999302
Gene lists read by software from the paper's tables and supplementary files (Rummagene). Names were converted to human gene symbols, whatever the organism studied; row order is not kept.

Column: animals-11-00769-s001.xlsx-Sheet1-Gene
Caption: Click here for additional data file
Genes (5): GAPDH, GSTA3, GSTO2, GSTT1, SOD2
